Paper: PMC11245821
Gene lists read by software from the paper's tables and supplementary files (Rummagene). Names were converted to human gene symbols, whatever the organism studied; row order is not kept.

Column: 12967_2024_Article_5455.nxml-Table_1-Regulator; 12967_2024_Article_5455.nxml-Table_2-Regulator
Genes (13): ST6GAL1, SCARB2, GALNT1, BLOC1S1, PRMT1, PRMT9, SLC35A2, AK2, B3GALT5, KAT2B, PRMT5, PCK1, PRMT3

Column: 12967_2024_Article_5455.nxml-Table_1-Protein; 12967_2024_Article_5455.nxml-Table_2-Target
Genes (13): MMP14, MCAM, PGK1, GPX4, MYC, HSPA8, DOCK1, PHGDH, IGF2BP1, PARG, FGL1, ZFP64, PFKFB3
